Gene lists read by software from the paper's tables and supplementary files (Rummagene). Names were converted to human gene symbols, whatever the organism studied; row order is not kept.

Genes (1859): AKR1D1 CARMIL3 ERCC6L GALNT7 SKIL MOAP1 EMID1 MVP RGS20 GPR137C PPARG ALDH3A1 CUBN EMP2 GCOM1 ADAM11 SLC1A7 CYP26A1 SCN1A SBK1 ZNF268 PMP22 GDF7 CYP3A43 RAVER2 C5orf34 TYMS FGB MLXIPL RAB40B SPDL1 C18orf54 ABRAXAS1 DNAH5 RUNX2 ACKR2 NCAPH ARL4C EYS CYP2B6 ZC3H6 APOBEC3G NAALADL2 AKAP5 PDZD2 HSPA12A AUNIP TFF1 PAOX TTR RGS10 TBC1D3G VAX2 PDZK1 EMP3 NECTIN1 KNG1 BCL6 ATAD5 PROSER2 SEMA3C G6PC1 ATP10A NEO1 USHBP1 AP3B2 CLSPN H2BC7 POU2F2 LHFPL6 DNMT3L VWA7 ETFB ENDOD1 TSPAN3 ERICH3 LOXL2 H2BC18 ZNF521 FAT4 CHRNA4 TWSG1 ASB2 ITPRIPL1 NT5DC4 CYP39A1 SLCO6A1 FTCDNL1 H2BC10 DIPK1C CLDND2 SLC16A6 MAP3K8 OTUD7A TMEM255A SP6 MESP1 CYP4F2 ZDHHC1 FGD1 ICA1L WASHC3 OGFRL1 RECK PDE6D ATOH8 AIMP1 MSMB KCNC3 OSBPL5 AKR1B10 ZAN SLC25A45 GOLM1 EFNB2 CDC20B WTIP IGSF3 BEGAIN CYP26C1 LRCOL1 LCN15 SPARC GRAMD1C CACNA1H DGKK ANGPTL3 TBC1D3C ZNF100 CDK14 TPPP3 XRCC2 LIMK2 H2BC14 CA9 STS CAPN5 IRS1 ELOVL3 NXPH1 DOCK11 SLC11A2 SLC6A14 IFITM3 TIPE3 SFRP1 EDARADD RGN C1orf216 BMP6 ACSM2B FIBCD1 SOX5 PGM5 PDK3 ID1 LURAP1L KISS1 NAGS SERINC2 NAP1L5 KLF2 MYZAP KLHDC7B TMOD2 MEI1 CHRND ZG16 AGXT LAG3 SOCS2 SEMA3A SLC25A18 WNT5B PRKAG2 TMSB15B ARHGAP44 SOWAHA GLRB ADAMTS2 ZNF66 B4GALNT4 DNAJA1 FAM111B STK39 FANCM ACBD7 NBEA RGR NNMT CELSR2 RPH3AL MYT1 SCARA3 PALMD CIP2A IFNGR2 MCCD1 KLK6 PPP1R13L SBK2 LOC728392 TST OTUD1 COL1A1 OLFML3 NKD1 IFT46 GNAI1 MMD TLCD2 GSN DPF3 C10orf95 FBP2 FGFBP2 NABP1 PTPRJ SPATC1L PFKFB3 SELL SLCO4C1 CIMAP1B NMBR PDP1 IQSEC2 OTULINL NUDT13 GK3 RNASEH2A CSGALNACT1 KIRREL2 TMEM156 HTR1D FOXJ1 GGT6 CHST10 KCNC1 TKT SYT8 RAB3IL1 RND1 SMOX MYOC TTC7B HPGD TMCC2 PADI2 DNMT3B NBPF10 MAPT MSX1 SAT1 SLC11A1 KRT18 COCH TMEM86A CCDC163 ITPR3 RGS11 OR2J3 LY96 TBX3 MMRN1 GRK3 BHMT RGMB RSAD2 MITF ACADL FASLG CEBPD EGR3 HSPB6 TINAG QRICH2 FUT3 HSPA1B PLP2 ZNF724 MAOA FAM151A TNFRSF14 FHL3 SLC16A2 CDHR4 ATP8B3 NFE2 SLC12A5 FMNL3 DNASE1L1 MCM7 DNALI1 BAHCC1 TEX15 ANO3 LSP1 RAB3B WEE1 PLA2G2E CPZ ALDH1A2 TH WNT9A JPH2 EEF1AKMT1 NRGN TOGARAM2 ANXA2 ST6GALNAC2 SEC14L6 ERO1B SLC22A7 GPR161 TRIM40 MCOLN3 FAT2 PLEKHG5 CDH24 CITED2 CNTNAP1 OAS2 CHAF1A S100A14 SAMD9 WNT9B DCLRE1B BDKRB2 TSPO2 ADRA2C SERPINA11 SFRP5 CEP78 MYLIP ALPI ART5 IRAG1 DPYD CIMIP2B ITGB3 HEY1 TBC1D3 OBP2B SHISA4 MMP11 SMIM38 FZD7 BMP8A STAG3 NHERF2 CORO2B CD4 C1orf54 ARVCF SLCO2A1 PLEKHA4 LCAT STEAP2 TAGLN3 SDC3 PHYHIPL REEP1 SCARF2 LENG9 KIF15 ZNF860 APBA2 KLHL41 SULT2B1 SLC15A1 TFAP2E ITGA7 LGR5 TRPV2 SAA1 EFHD1 TSPAN7 PITPNM3 GCKR HECA ANKRD55 PIK3R3 CPED1 SAXO2 PAQR5 PPP2R2B ZNF462 MFGE8 MT2A IGFBP4 HRK EVA1C KLHDC9 ARHGEF28 CCDC86 SYSRN RAC2 ARG2 EHBP1 CABLES2 F8 AGAP2 DUSP15 NIBAN3 VTN DLL4 NEDD4L SOCS3 GHR MAB21L3 TMEM132B CMPK2 ANKRA2 TNS4 DISP3 AP1M2 PHTF2 IL11RA ALCAM SPIB APLF EHD2 CPAMD8 NLRC4 SLC22A15 C5AR2 IGF1 POLE3 ADAM9 AMPD3 OTOF ZNF488 BCL11A N4BP3 PPCDC KIF4A IFITM1 H4C15 DDIAS ALKBH6 S100B PCSK5 GPR63 CDC6 LYPD6 TTYH2 SHCBP1 VASH2 TYW1B PITPNM2 LMTK3 CYP46A1 SLC44A4 HEYL NEDD9 TIMP4 SYNPO CCDC116 HBA1 TUBA4B TLR2 HOXA13 RALB RRM2 SACK1D RIMS4 IGFBP3 E2F1 ZNF362 SYT12 PTGR1 NOTUM COL17A1 CENPP SBK3 POLE TBC1D3L PKHD1 OSBPL1A CYTH4 WDR7 GSTA2 SNCG SNPH OPRK1 SLC5A10 RASAL1 LRRC45 SAMHD1 LPAR2 ACSM3 CALM3 MYLK2 PXYLP1 SPEF2 WIPF3 HLA-DPA1 KCNE5 PLA2G3 LGALS7 SULT2A1 AGPAT2 ADGRG3 PVALEF S1PR4 TIMD4 SLC19A3 FCER1G FHL2 LDLRAD4 RGS14 NPTXR MAFB QPCT PCK1 ASF1B EBF4 SEMA5B SESN3 CD55 FGF1 TMEM38A EXTL1 CHD3 SALL2 CD24 WNK3 SRMS PTGER1 MCM6 KLHL42 DKK4 ARFGAP3 C5 H4C1 SKP2 THAP2 SEC14L4 SLC37A2 TMEM45B HTRA1 ASB4 LRG1 COL11A2 PTAFR CNNM4 FZD1 CDYL2 GRM2 CCM2L KRT15 SRRM3 TENT5C PLXNB3 ARL6IP1 ID3 WNT6 WSCD1 SRD5A3 ELFN2 TNFAIP3 SLCO4A1 GZMM NFAM1 FZD8 LARP6 COL8A2 BAIAP2L2 ACP5 LCN2 PRRT2 IFIT3 NPNT NKX3-2 LRAT ZP1 GLUL GALNT12 H2AZ2 RFC3 DACT3 CSRP1 KREMEN2 HRH3 ACTA1 TNFRSF13C C19orf44 FNDC11 BSPRY GIPC2 ANK2 DSP H3C3 SEMA3F FSTL1 CASTOR1 LYSMD2 BARD1 TMEM8B NPIPB6 PAQR9 SLC15A2 CD83 H2AC11 ARID5B CSPG5 ZNF551 CD109 LRRC25 PGC POU2AF1 SLC7A5 CDKN2C GRIN2D GFI1B SPOCK2 TLR3 TIMP1 ABHD15 HS3ST5 KYAT1 SAMD15 AIF1 MCM2 PSMB9 MAFK L1CAM MUC5B TMPRSS3 IFITM2 FBXO5 CENPO VASP NYNRIN ANKRD46 UGT1A6 H2BC12 PTGES3L SLPI TPM2 PPP4R4 ANGPTL4 CCNE1 FBLIM1 TACC3 GLIPR1 LOXL1 KRT80 ZNF581 COPZ2 IFIT1 UHRF1 CCDC148 GPR78 PLPPR1 ENPP2 H2AX ALOX12B RNF180 ARPIN TBX6 ADPRHL1 MCM5 XRCC3 MICAL2 DOCK8 TTC31 PTPRB STK33 NXPH3 ZNF483 AMHR2 EFR3B CDH15 LRR1 TM4SF4 STAB1 CD14 GALNT16 WNT8A SLC25A30 KEL NFIL3 TPSG1 NPR1 AREG MCM4 HGFAC OSBPL6 ZNF695 ADGRE5 CEP85L PODXL TCF19 CYP2U1 MIXL1 ALDOB NEK7 ACE2 CDX2 MPV17L CX3CL1 BLM RNF125 NCAPG C21orf58 KLF15 FANK1 MYBPHL MASP1 SMIM24 MT1M DLG2 USH1C LRP1B BMP2 PTGDS CPLX2 POLD4 HES2 LHB SERPINA3 FABP2 ZNF648 GPX8 XKRX HELLS CP KIF7 DUSP1 CDC45 KLF6 PRTFDC1 IFNGR1 ROR1 PAEP SCPEP1 CHTF18 COL2A1 LEF1 CDHR5 TRIM7 LETM2 PASK KIFC1 APOA4 CTSV DCHS2 KRT39 GRAMD2A TP73 GBP1 ITK MROH2A AMH IL1R2 TANC2 DUSP6 CHRNA5 CDCA7 GNAI2 HMGB2 GABRR3 H2AC16 ZNF442 PKP2 ZGRF1 TIGD3 DTX3 TEDC2 LRATD2 NRP2 SEMA6C CATSPERQ CDKN2A PPP1R18 MAP6 DPEP1 DRC1 CHRNA2 HOXD11 ZNF385B C1orf210 KNL1 BBOF1 GJB2 HCAR3 STRIP2 SH2D3A CCDC9B BCL11B CACHD1 CYP7B1 CD274 GCNT1 SP8 TENT5B RIMBP3 WDR76 LCTL MUC3A PRXL2C SOAT2 UNC5CL GLS CYB5A TRIM45 SH2D5 ZNF347 LYVE1 FNDC5 TMEM74B DISC1 SLC30A3 FANCA A4GALT ZNF90 ACTRT3 RBP2 ZNF738 CTXND1 RPS6KA5 CROT IYD ADAM22 COMP SLC5A11 SLC4A11 ACSL6 PSTPIP1 CTSC RAB42 ZNF620 SPTSSB EHF SNX18 ADORA1 RASGEF1B SLC4A4 P3H2 GBA3 UNC5B LRRC43 GNG7 AMOTL1 SLC23A3 PLK4 SORCS2 NLGN4Y FNDC4 NALF2 SHC2 LIM2 CKAP2 CIB2 ERICH2 TEAD2 POMGNT2 KIF17 KIZ OCA2 OXTR E2F7 TMEM235 KIF5A ZWINT CXCL2 SSTR1 TCN2 EPHB3 SGK1 S100A6 MAP2K6 SPATA17 PRAG1 EPN3 ARMC12 GABRR2 LRRC49 PPIL6 SEPTIN4 ADD2 ZNF878 DPYSL3 LBHD1 RFLNB ALPK1 LARGE2 MAFF HOXC9 KIF2C LYRM9 SQOR MAFA SERPINB2 AQP1 POLQ ANKRD13B TTYH1 CA12 ARHGEF25 MPL CAPN12 GSTM2 MCHR1 MLPH SP140L FPGT-TNNI3K PCDHB14 RIMBP3B SPC25 MAP4K4 DAO HAGHL PRLR FZD9 PSAPL1 MRAP SYNE4 TAT RIMKLB LTC4S PTGDR2 ADIG CDCA2 RIBC2 RAD51AP1 GIPR LNX1 TONSL PROB1 MYO18B NKAIN1 CIMIP2A NBPF1 FSBP CKMT2 OR2F1 TMPO GPR19 GLP2R CYP1A2 DSN1 CDKL4 CD101 DLX4 PIMREG ENG PIK3AP1 SLCO1B3 SH3RF1 GDAP1 HSD17B14 CAPN1 EGF VARS1 TLL2 CD36 F2RL1 CCDC78 MT1B MFSD2A SLC35G1 INKA1 FGD4 HSD17B2 BHLHA15 S100A16 DDC SMPDL3B HFM1 NRSN1 PMAIP1 PARD3B EML2 AGR2 MMP24OS NCAPD3 GK ORC6 MOV10L1 KIF18B PLIN2 GINS4 POLA2 RTL9 CCND3 MDGA1 NINJ2 TINCR MUC20 KCNK13 VMP1 RIMKLA HAP1 FAM78A ENTREP1 SMOC1 FAM171A1 ESCO2 S100A3 DUSP5 RADX FLRT3 NKD2 HP PRTG TRAIP CGN AKAP12 RTKN2 PCSK9 RFC5 PIK3IP1 H3C13 EPOP ADAMTS4 ZNF540 DGAT2 TFCP2L1 RAD54L RAD51 TMEM158 TUBB4B BSN FUS DNAJC9 LCN8 MT1G PCSK1N TNF ROBO1 VAV1 GLYAT ARID3C RASSF5 GSTA1 MYBL2 IFT57 HTR2B EIF4EBP2 INPP5D TBX19 GCM1 ZNF524 UGT1A1 CDCA4 TM4SF19 RLBP1 H2AC12 CEP128 AUTS2 GINS1 CCDC142 TMEM187 IKZF2 GPR179 TRIM9 CLCF1 RFX2 RIN1 H2BC13 SP4 DPM3 RNF152 FAM167B RNF186 MBOAT4 PLCG2 KMO POMZP3 XPNPEP2 CYP3A5 TUBB1 CSRNP3 C5AR1 C19orf67 ZDHHC11B MATN3 SLC28A2 OBSCN ARHGAP40 PDGFD MKX CENPU LACTB2 COLEC11 RTN4RL2 RIBC1 FBXO24 HIF3A CSRP2 KRT79 PERP EOMES LACTBL1 TFDP1 CCDC141 CDO1 PTGR2 UGT1A4 RHEBL1 KLHL5 WDR13 PRSS51 GNG12 SEMA4F CACNB4 FILIP1L ERICH5 XBP1 GTSE1 STARD13 CHRM4 MUC13 SLC6A9 ADGRB2 H3C12 NAT2 FAM229B GAD1 TRIM50 CCDC15 DHRS11 GSTT4 DDX60 CYP1A1 CAVIN4 HOXC10 SLC5A2 HAUS3 IGFBP7 JPH4 AQP6 GPSM1 PGBD5 AVP AQP8 SH3BGRL EMX1 NECTIN4 SLC17A8 PDE7A NRARP DSEL KRT23 SPP1 GLOD5 CKM RRM1 SMPD1 FAM171B CCDC122 CYP4F3 PSMC3IP GMNN KBTBD8 SP110 RHOB LRRN4 FCHO1 MS4A10 RAB19 FDXACB1 FXYD3 RAB23 PHEX MRAP2 DNAJB13 PORCN STAT5A C1orf116 ALDH5A1 ARMH4 RALGAPA2 DRC7 ITGB4 GDPD5 PRCD ADAMTSL4 H2BC8 BGN GCA HCN2 HAS3 CREG1 RAD51AP2 RFC2 BTBD16 LIG1 PLEKHN1 IGFBPL1 BIRC7 STAMBPL1 ANXA3 MPDZ PHLDA1 AFAP1L1 TPK1 PIEZO2 ABCA10 FUT2 CELSR1 ARHGAP24 SKIDA1 TNFRSF25 NOTCH2 GAREM1 PDK4 SESTD1 DEFB1 CHAF1B NUPR1 CLVS1 SERPING1 SLC38A2 SLC13A3 LRP12 S1PR3 NTAQ1 MTCL1 TXNDC16 ENTPD2 PCNA NOTCH3 H3C15 TSPAN4 H2BC3 NEGR1 BCL2L11 TLR1 CEBPA VNN1 CD93 ZNF804A CABP4 CASKIN1 POLN BICDL2 PRKCE HS6ST2 OIP5 ERP27 PLCH2 FAM135A CDC25A LMNB1 OSGIN1 RBL1 RPL17-C18orf32 CYP1B1 PBK H2BC11 S100P CDK1 ANGPTL6 PCED1B EGR2 TMPRSS9 TBX4 HEY2 CRYM H4C14 TAC3 FBXO41 PGAP1 CYP26B1 FBXO16 IGDCC3 TNNT3 PRR33 CYTH3 SNTA1 PCDHGB2 FOLR1 GPR37L1 H1-5 ACOT11 ANKRD44 OSMR PCDH1 DNAH12 NFATC2 SEPTIN3 HOMER2 SLC43A2 GDNF CADM2 BTN1A1 E2F2 CAMK4 EREG DSCC1 TMEM272 DYNC2H1 SLC12A8 CASP4 CLDN3 ZNF559 TMC7 SLC19A2 SPINK1 CCNE2 TBC1D10C FABP1 CCNF PSIP1 TSC22D3 IFI6 KCNH6 CDCA8 TRIM74 FOXRED2 METRNL H2AC21 CCNA2 PLPP2 MAP2 MATN2 PDIA2 RBKS FGD5 B3GNT3 KCNH3 SLC12A3 C2CD4A MXI1 BRIP1 REPS2 CCDC187 COL5A3 DIPK1B SLC39A8 ANGPTL8 MMS22L CYRIA PTK6 BPIFB1 CES1 CFI CCDC69 STAT4 TUBB2B BRICD5 PLAAT3 EGFLAM CSF3 CHSY3 SGO1 HMGN2 FERMT3 NHERF4 ELF5 RBP5 TMOD1 STOX1 CYP24A1 CLIP4 CNFN BIK FEN1 CEP152 DHRS2 MAGEE1 ZNF579 ANKRD33B DENND2C TTBK1 OSBPL10 CELF3 RET OSBP2 ASB9 PRKD1 MT1F GIMAP2 H2AC13 COL5A2 NUP62CL CLMN LAMP3 KIF11 GXYLT1 TRIM73 FUT7 ADRA1D DENND3 AXL FBN1 BACE1 TSPAN12 H2BC4 TFEC MPP1 GREB1L RFPL2 ZDHHC11 GOLT1A IGFBP1 FAM43A SLC30A4 CSTF2T SLC16A9 BRSK1 GBP3 C2 GRHL1 OTC MTARC1 DRP2 SLC38A3 GMDS IGSF5 MCCC1 KIF21B UPB1 FGD3 SLC38A5 KIAA0319 PPP1R15A FGF22 CRYBG2 SNAI3 NR1I3 LGALS2 ADGRD1 NASP OTUB2 SULT1C2 SLC35F1 STIMATE ACVR1C FURIN KLHL30 SLC26A5 GLIS1 PDGFRB FA2H MBOAT1 ALOX5AP CFAP100 CD248 FMNL2 PYGO1 ATP1B2 PDE6C FAM217B FANCB BEAN1 NOXO1 TBC1D8 PCDHGB1 TTC39A CCR6 TIMP3 SPATA31H1 NTN4 TFEB OXER1 ZBTB38 NOB1 H3C14 EVC ZNF530 SCN2A CLDN19 SNN MYO15B TENM3 NDRG4 IRF7 LGALS7B ROM1 TOX3 FLT3LG SCLT1 ABTB3 HDAC7 TMEM185B MBNL2 PRADC1 CAMK2N2 C19orf84 DNAH1 RAB6B REC8 HCAR2 COL13A1 FYN BTD AADAC CHST6 PDE3A ANKRD40CL HSH2D MAP3K7CL PCSK4 DMGDH AQP3 CATSPER1 SPIN4 STARD8 GATA2 LRRFIP1 FCGBP TEKT5 MAN1C1 ZFAND4 IL4R RUNDC3A OVGP1 PGLYRP2 ZNF367 CADM4 PKD1L2 SLIT2 HEPHL1 IP6K3 VAT1 MYBL1 SLC49A3 SMAP2 CCDC191 MB SEC14L2 S100A2 GPR176 MYOF HSPA1A C1QTNF12 CENPM CCDC171 FOXO6 RASGRP2 ADGRG6 SCN8A HOXA10 TNNT2 VAV3 TGM5 GCNT3 FAM222A PCDHGB3 ARHGAP6 SLC26A2 RASSF6 FAM180B SH3RF2 IL1R1 PRKCQ ID4 PKHD1L1 FBF1 PLA2G2A P2RX5 ADM FGL2 FANCD2 H2BC17 CCDC73 MOCOS SYP PGGHG C11orf86 MYCBPAP VWA5B2 LIF PRKAR2B KISS1R PTP4A3 ODAD1 ELMOD1 ALPL RINL HAUS7 WSB2 C9orf152 DBP KCNE3 CCDC150 DYSF MUC5AC PNPLA1 SMAD6 CA2 CCL22 GLIPR2 ENHO P2RY8 SULF2 ARSG TGFB1I1 MPP3 DENND4A MYOM1 SCN4B NANOS1 LAIR1 ELF3 DAB2 SMCO3 ZDHHC23 RRAS HAVCR1 ALDH8A1 EML1 EEIG2 NYAP1 CLDN6 FRY RPS4Y1 FGFR1 CCR10 TCAF2 PRDM16 SCML4 ETNPPL SH3BP5 C1QTNF1 VIPR1 ATP8A1 FBXO25 HERC6 FBLN5 C17orf113 EML5 LGSN SHOX2 CCR7 STIL ELL2 PSD2 TICRR TESMIN SCML2 SLC40A1 DZIP1L ZNF107 BATF CMYA5 SNED1 FOXC1 APOF CAVIN2 CBS H2AC14 LBHD2 WAS MND1 OSM LCNL1 RBM24 FST SPRED1 HAMP C1orf21 PRKCH AIFM3 TM4SF1 ZNF649 PRR15 AGMO SLC10A1 GDF15 SMIM47 COL21A1 HSD17B1 SERPINA1 IRF2BPL IL40 TRO STOM RECQL4 CBLC LOC128125822 GINS2 GPD1 MCM3 CLIC3 APLP1 TBC1D32 POLD3 ASPDH FIGNL1 PALLD BICC1 GMIP AURKB SLC43A3 ZCCHC12 SAXO3 GALR3 LFNG EXO1 SOS1 GLYATL1 KCTD12 MYO1A ARMC3 C1orf162 ANGPTL1 MSRB3 PEAR1 CTSS SYNGR3 FAM20A UBASH3B SMAD7 ABCA5 H3C10 LCK PRSS8 NETO2 PGBD1 MNS1 GPAT3 TMEM59L IFIT5 MPV17L2 PI3 C16orf86 SLC6A4 ANTXR1 UGT2B15 GAL3ST1 LHX1 ISX RBM44 SLC46A1 CIDEC CCDC183 MUC2 NKX2-5 ZFP92 SSC4D SAMD14 DHRS7B TMEM236 WDPCP NEIL3 FANCG SKA3 TOP2A H4C8 IFIH1 WNT7B TK1 EFNB1 MCM10 PRSS22 ARL4A CD9 SMC2 CNGB1 AHRR CD22 MBL2 RIPOR3 IGSF1 CRYBB3 KCNC4 HECW2 GOLGA7B FUT8 GINS3 UCN2 NRP1 SLF1 SSTR2 ZBTB7C B3GLCT PC MCC MSH6 RGCC ARFGEF3 SPTBN5 BRME1 NOS2 MYLK3 PLIN1 ITGA3 ZNF850 MFAP3L SLC26A3 GMFG LBP ADI1 CYP3A7 CTF1 SMTNL2 FHDC1 ARHGAP22 CFAP298-TCP10L CA14 ZNF418 MYB DNAJC12 PPM1H SLAIN1 MAD2L1 TLCD1 LRP2 BMP4 P2RY6 HAL MAP1A THAP10 S100A11 PTP4A1 E2F8 BPIFB6 CTSZ TRIM15 GYG1 FAM3C CIDEB NRBP2 SLC22A16 C1QL4 PJA1 ITIH4 PITX3 SYPL2 CENPK RASSF8 AGXT2 SH3RF3 SLC44A2 ATP2B4 KRT17 DTL BMP8B ILDR2 DLK2 ESYT3 TNFRSF21 PLA2G4F PLXNA2 IL27 PPARGC1A KCND1 PLCL1 C4A GGT5 LPAR6 PAG1 CFAP65 FCRLB FOXH1 TSPO FBXL16 RTN4R KDM8 LGALS1 UCP1 PRSS23 LGI3 H4C4
Column: 13578_2021_641_MOESM1_ESM.xlsx-2727_DEG-GeneID
Caption: caused by HMM. A total of 2,727 differentially expressed genes (DEGs) were identified, including **1**  Additional file 1: Table S1. Differentially expressed genes in HepG2-NTCP cells following HMM treatment

Genes (1858): P2RY8 SLC23A3 KCNE5 SLC4A4 DRC7 EEF1AKMT1 E2F1 PGBD1 ESYT3 PLK4 SLC5A2 MSRB3 ADD2 RALB CDX2 AP1M2 TNFRSF13C CCND3 ZNF462 LPAR2 KYAT1 MLXIPL RND1 ZGRF1 LBHD2 SRD5A3 XKRX SLC1A7 QRICH2 PASK BGN MNS1 TYMS SLC38A2 TMEM8B H2BC3 MAPT CDC6 KIF2C CHST10 ITIH4 PDK4 HRK TLCD1 MND1 IFITM3 FANCB MAP2 CDYL2 ARMH4 MDGA1 TMEM185B BMP8A RIBC2 PLA2G2A PLCG2 THAP10 GRM2 COPZ2 DPYSL3 MCM3 ELF5 GLP2R KLF2 SPRED1 TSPAN12 PSMC3IP IL40 SMC2 CYP4F3 RUNDC3A TBX3 RRAS TMSB15B NOS2 MAN1C1 IYD RINL CEP152 KLHDC9 ELMOD1 PROB1 FMNL2 MPP1 STOM C5orf34 VAV3 PGBD5 DNAH1 SSC4D SH3BP5 LTC4S LPAR6 TBC1D3G RSAD2 SMOC1 FLRT3 LNX1 H4C4 TNFRSF25 RNF152 DHRS2 PHTF2 SPARC OBSCN APOF PXYLP1 AMPD3 CYP26A1 SLC19A2 CSRP1 S100B PLA2G4F CYP3A43 REC8 SALL2 GYG1 DISP3 C19orf44 BTD MUC20 HSPA12A HOXC9 COL13A1 MMS22L MYO15B DENND3 IL1R1 CDKN2C NEDD4L FUS MAP4K4 KCNH6 AVP ACSM3 E2F8 FBXO41 ACSL6 BAHCC1 COL5A2 NHERF2 HLA-DPA1 ZNF90 SLC7A5 S100A6 CARMIL3 SAT1 ATP2B4 SLC44A2 CCL22 ALKBH6 MCOLN3 LMTK3 POU2F2 PORCN TUBA4B CD55 C4A GLRB BEGAIN PITPNM3 TMEM187 PDGFD ZNF551 CYB5A STARD8 LCTL KLHL41 KREMEN2 NRGN FBXO25 C2CD4A SAMD9 OBP2B TBX19 ASB9 CDHR4 DGAT2 SLC43A3 PIK3IP1 CHST6 MYOC CYP1A2 DNMT3B SOX5 ROR1 BLM CDKL4 MCM6 DNALI1 AQP1 SULT2A1 RAD51 LYVE1 PLA2G2E IL11RA PSMB9 ENG CASKIN1 SMAD7 SP140L MAD2L1 CLDN19 SHOX2 TEAD2 PCED1B ZAN SPTSSB MAP3K8 SLC5A10 SP4 ARHGEF28 DNAJB13 SOCS3 DIPK1C FAM171A1 PPP2R2B SLC38A5 MMP11 BRIP1 DBP CCDC150 NRP2 ARG2 FTCDNL1 H3C13 P2RY6 PCDHGB1 OSBP2 ARVCF RAD54L RAB3IL1 HCAR3 H4C8 PYGO1 FEN1 TTYH2 MKX RAD51AP2 KBTBD8 TENT5C RASSF5 GCKR IRF7 TST ZNF418 KCNC4 ID3 PSIP1 SERPINA3 IL4R MUC13 COL1A1 PADI2 CNTNAP1 DNAJC12 NYNRIN ALPK1 ADGRB2 S100A14 SLC39A8 PRR33 PPP1R15A CHRND CAMK2N2 SLC22A16 ROBO1 IRF2BPL PRCD GPX8 ERICH2 CA12 EIF4EBP2 MMRN1 SAMD15 PRKCH IQSEC2 A4GALT RFPL2 OR2F1 OXTR CIMAP1B TNS4 LRRC25 PRDM16 SNX18 NETO2 GHR KDM8 TM4SF19 HCAR2 SLC38A3 SBK2 HECW2 SLC13A3 LHX1 LRP2 MAP6 GPR161 RECQL4 SLC26A3 CKMT2 AIF1 CENPP RNF180 MSX1 GIMAP2 CDC25A KMO SLC17A8 SH3BGRL SCN1A NKD1 AQP3 ANKRD40CL CCR6 COCH NPNT SCPEP1 CYP4F2 ARL6IP1 COL17A1 PIEZO2 CCDC15 PKHD1L1 DYSF ZFP92 SLC49A3 GLIPR1 KIF11 HECA STRIP2 FBP2 UPB1 NEIL3 FSBP ALCAM CTSC ADAMTS4 LBP LACTBL1 C5AR1 SEPTIN4 LRATD2 GTSE1 PHYHIPL SEC14L2 POLN LETM2 SOCS2 ZNF362 LGALS7B KIF21B CRYBG2 WNT9B TINCR SESTD1 BRME1 TBX4 CLCF1 ALOX12B SPIB RASSF6 SLC6A9 ZNF442 SORCS2 H2BC4 C1QTNF1 WDR76 TLCD2 RGS14 PC SMIM38 TAT ARPIN NHERF4 NFAM1 GAD1 PCSK4 SMTNL2 RTKN2 SLC35F1 GABRR3 FURIN RIN1 SEMA3F TWSG1 TMEM59L ZDHHC1 PIK3R3 AREG AURKB GPD1 ANO3 COL11A2 C1orf162 SYNE4 PRADC1 JPH4 KLK6 DPYD GFI1B FA2H POLA2 HAMP RGCC CIDEB TPPP3 KCNE3 SPINK1 FBXO24 PPIL6 NANOGP8 CLVS1 FGFBP2 SLC12A5 KCNC1 GDF15 NPR1 NMBR LAMP3 HSPA1B BCL11B ZNF107 GALNT12 NR1I3 PRTFDC1 MSH6 AXL H2AC12 OPRK1 FIGNL1 MATN3 CD101 FZD8 CAPN5 MT1G LGALS2 GPR37L1 ILDR2 GPR63 OTUD7A SLC25A30 SLC11A2 KIF17 CCDC148 KNL1 LSP1 KISS1R ADAM9 SKP2 TRPV2 SLC43A2 ARL4C MCM7 PEAR1 MXI1 CBS G6PC1 LRCOL1 EMP3 SCN2A RAVER2 MAFF APOA4 ZNF738 BEAN1 SP110 SLCO1B3 CYP26C1 RTL9 SLPI ALOX5AP SHCBP1 CACNB4 MBOAT1 RIMKLA DDIAS TMEM255A TK1 GRAMD1C L1CAM ZC3H6 GPAT3 SMPDL3B S100A2 MYOF GIPR H2BC12 CHAF1A SEC14L6 OCA2 PCK1 H3C3 FABP2 TNFAIP3 POMGNT2 RBM44 ERO1B PDZK1 C1orf210 RAB40B TYW1B LIMK2 CIMIP2A MASP1 PLXNA2 CCDC183 MUC3A GLUL CAVIN2 KRT80 IGFBP3 B3GLCT SLC22A7 GOLM1 ARHGAP24 KNG1 TICRR OR2J3 BSN ANGPTL4 EFHD1 MYLK2 KIZ GPR137C NRARP NRP1 DNAH5 MITF FNDC11 DENND2C HEY1 CHD3 SPDL1 FPGT-TNNI3K ENPP2 HPGD ITGB4 ZCCHC12 TIMP1 ZNF367 SCN4B SLF1 LAG3 DRC1 NANOS1 PRSS23 MAP2K6 STARD13 PPARG SLC15A2 ZNF695 PCDHB14 CEP78 COLEC11 MYB GSTA1 LCK TBC1D3L HSPB6 DLK2 SLC40A1 CDC45 COMP NBEA SLC11A1 DHRS11 CA9 FANCG NUPR1 MCHR1 KLHL30 PPP1R18 TRIM50 CSGALNACT1 MLPH CAMK4 RUNX2 MESP1 CA2 DOCK8 CADM2 ENHO ZNF540 MSMB SCML4 DENND4A WSCD1 TOGARAM2 RRM1 CD14 FXYD3 MCM5 ELOVL3 PLA2G3 CLDND2 WNT5B SPP1 SEMA6C SLC16A6 CASTOR1 SLC26A2 IFIT1 PLIN1 WEE1 NRBP2 TMOD1 AP3B2 PKP2 AQP6 DPEP1 TXNDC16 AHRR SNED1 EGF MPV17L2 H2AC14 LDLRAD4 EOMES CD83 TNFRSF14 WNT6 TMPO SOS1 ARMC3 GRHL1 MTCL1 TRIM45 SULF2 H2BC18 C1orf21 STAB1 TINAG RNF125 ACKR2 SYP PCNA DUSP6 FAM111B RFX2 C5 LYRM9 PLEKHA4 TENT5B HOMER2 AGR2 SHC2 ADRA2C HSPA1A ADORA1 MCCD1 GCOM1 ZNF524 ARSG ID4 MS4A10 HES2 ITGA3 SLCO2A1 NINJ2 CIMIP2B GK3 SACK1D LRG1 CNGB1 TBC1D8 UCP1 MCM2 GLIPR2 GPSM1 TEDC2 POLE EHF AGXT PTP4A1 HTR2B OSMR STK39 TEX15 ELFN2 FBXO5 SLC10A1 DUSP15 HGFAC EXO1 ELF3 DNAH12 ARID5B LIM2 FBLIM1 IGFBPL1 MYLIP TTR AADAC HP GSN GABRR2 TCAF2 PROSER2 LRAT TMEM74B GCA CNNM4 CCDC122 POLD4 RASGRP2 CSF3 CDCA2 VNN1 WDPCP EMID1 CELF3 DHRS7B BDKRB2 CACHD1 XRCC3 DUSP1 NOTCH2 H3C15 SMAD6 PI3 CCDC9B CENPO KRT15 KIFC1 COL8A2 SP6 ANKRD55 TFEB DACT3 TLR1 ORC6 SERINC2 ZBTB7C CUBN EGR3 MT1F DPF3 FGD4 CD248 PLXNB3 FCER1G CCNE1 KLF15 H2BC17 UBASH3B HAUS7 GNAI1 THAP2 LIF EML1 PRSS51 OSGIN1 NLGN4Y MRAP BCL2L11 RBL1 DYNC2H1 GMFG SAMHD1 CHSY3 MYLK3 CA14 TRIM9 FUT3 PCDH1 LRP1B PRRT2 FGFR1 KLHL5 SERPING1 RFC5 H3C14 TIMP4 RFC3 PALMD WTIP MYZAP HDAC7 CDC20B PLAAT3 H2AC16 CCDC73 SEC14L4 CAPN12 NFIL3 NAT2 DNAJC9 ZFAND4 CSRNP3 LBHD1 SH3RF1 RIMKLB TPM2 HOXA10 MCCC1 POMZP3 PCDHGB2 TMEM158 ADIG DRP2 OLFML3 IGSF5 UGT2B15 HSH2D GINS4 FABP1 CCR7 ITPR3 PARD3B IFNGR1 NOTUM CTSV FAM3C ATP8B3 SPATA17 LIG1 TMPRSS3 KIF15 SH2D5 RTN4RL2 SKIDA1 ACADL PRLR NUDT13 IFITM2 FANCM CYP39A1 ADPRHL1 FAM229B SYSRN TSPO2 BICC1 NASP FDXACB1 GBP3 HS6ST2 NUP62CL SLC46A1 RADX SLC5A11 NAGS PRKAR2B AIMP1 LRRC49 TMEM272 PGC MYO1A PAOX IGSF1 RBM24 ZDHHC11B PSTPIP1 STEAP2 STS CCDC142 TAGLN3 DDC CYP2U1 COL2A1 UGT1A3 FGB GAREM1 PLCL1 SERPINA1 PPP4R4 RAD51AP1 OAS2 SLC6A4 DLX4 C18orf54 INKA1 C21orf58 ETNPPL ANKRA2 NKAIN1 FAM180B HIF3A COL5A3 NCAPG C9orf152 PPARGC1A LRRFIP1 SCARA3 CYP1B1 PPP1R13L SPATA31H1 KIRREL2 RALGAPA2 CASP4 GBP1 SEMA4F ENTPD2 NECTIN1 ADAMTSL4 NABP1 PPCDC FASLG TUBB2B SP8 HAL CENPM ZDHHC11 FAM222A TLL2 IFI6 CFAP298-TCP10L HTRA1 MAP3K7CL FGF22 SLIT2 UNC5B VAX2 PDP1 PTGES3L TRIM40 GPR78 MRAP2 HSD17B14 MT1B RPS4Y1 SLC35G1 PBK BMP8B EXTL1 EFNB1 OSM TAC3 GPR176 PGAP1 FILIP1L TACC3 FGF1 CBLC UGT1A4 TIGD3 PTPRJ ITK CCM2L PTP4A3 TSPO DPM3 CABP4 AGAP2 PERP POLE3 CHRNA2 EFR3B CNFN BRSK1 BCL6 HMGB2 GGT5 PDZD2 XBP1 CP S100P TRIM74 CTF1 MIXL1 PLCH2 N4BP3 WAS CMYA5 HS3ST5 MFAP3L ERP27 CIB2 CGN FNDC5 CD24 TCN2 DCLRE1B CYP26B1 FOXO6 TMEM38A CORO2B RIPOR3 AKAP5 ADGRG3 IL1R2 CYP3A5 SCN8A CD109 TMEM156 TLR3 POU2AF1 PGGHG FGD3 ICA1L TPSG1 C17orf113 RGR RBP5 TFF1 TSPAN3 FANCD2 CEP85L CD36 FLT3LG SBK3 NDRG4 LCN2 TANC2 C1orf216 TGM5 CDH15 WNT7B HERC6 GRIN2D LENG9 SLC28A2 FAM20A ASF1B PRR15 DLL4 ANK2 ABCA5 SMOX HAVCR1 H2BC10 EGFLAM MPL GSTT4 TGFB1I1 AKR1D1 ANXA2 KCTD12 SCLT1 ZNF559 ARFGEF3 ADAM11 NTAQ1 RGS20 CCDC187 TRO CPZ SLC4A11 SNCG NAALADL2 SLC25A18 AKR1B10 UCN2 CD93 FIBCD1 MYCBPAP CDKN2A KIF4A PLEKHN1 CLSPN ACSM2B KRT39 ITGA7 STAG3 FUT2 LFNG CFI TOP2A NOXO1 SLC44A4 CFAP65 LARP6 UGT1A6 ACBD7 HTR1D MAFA DTL DOCK11 FOXH1 MYO18B PTGDS MMD DSN1 PTK6 WNK3 PHLDA1 ARHGEF25 NEO1 SLC16A2 RECK CDHR5 REPS2 FANCA LCAT SQOR TMOD2 DMGDH KCNC3 CYP24A1 LCN15 TFEC KRT23 FZD9 SH3RF2 SMCO3 ASB4 ZNF530 PTAFR H2AC11 CACNA1H PFKFB3 CHTF18 FBLN5 IGSF3 MT2A KIF18B RAC2 DEFB1 LRP12 GJB2 OTUB2 GALR3 SDC3 FCGBP RAB23 TLR2 WIPF3 KIF5A TUBB4B PTPRB QPCT SESN3 LRRC43 CCNA2 GNG12 RGS11 RNF186 CDO1 MTARC1 ATAD5 GAL3ST1 ID1 MYBPHL ARL4A HOXC10 OTC HOXD11 NOB1 SYNGR3 TIMP3 BTBD16 GATA2 SLC30A4 KEL NEK7 FCHO1 ISX CYP7B1 CEP128 GDNF CEBPA NPIPB6 PDE7A ETFB C2 GLOD5 SRRM3 TSPAN4 SGO1 PLEKHG5 DKK4 ERCC6L EML5 TNFRSF21 RPL17-C18orf32 GLYAT AFAP1L1 MUC5AC LMNB1 CDCA8 PRTG ZNF724 RASGEF1B CYRIA CYP3A7 MAFK HOXA13 IRS1 OSBPL6 ACTA1 AMHR2 ATP8A1 LACTB2 IKZF2 S100A11 ZNF521 PODXL TNNT2 H2AC18 ELL2 PGM5 SLCO6A1 MOCOS TEKT5 NRSN1 H4C1 FGD5 SLC37A2 MMP24OS BMP4 TIPE3 SLC30A3 MCC CHAF1B BIRC7 STAT5A DGKK ZP1 CEBPD PRSS22 GSTA2 EFNB2 ALDH1A2 ARFGAP3 BPIFB1 SOAT2 PDE6D EVC PLPP2 NPTXR TRIM7 BTN1A1 MB IRAG1 RGMB SULT2B1 CDCA4 DCHS2 FUT8 BMP2 GGT6 TH LRR1 PDK3 CHRNA5 MPV17L GRK3 CRYM HAGHL PTGR1 SYPL2 TRAIP CDK14 RASSF8 CALM3 SH2D3A SLC12A8 SMPD1 ZNF347 WASHC3 RRM2 NT5DC4 CD274 RHOB FBXO16 PCSK5 SLC15A1 PITX3 SMAP2 AMH STIMATE GRAMD2A DSP TBX6 ESCO2 P2RX5 OSBPL1A PRKCQ ASB2 PNPLA1 MT1M NXPH3 RIBC1 ZBTB38 CCDC171 F8 IGF1 LY96 SPTBN5 HRH3 CES1 C1QL4 CAVIN4 PSD2 GDPD5 ZG16 GIPC2 TMC7 NXPH1 PAG1 SKA3 HSD17B2 ITGB3 BMP6 ZNF488 EML2 TBC1D10C CDK1 HCN2 BACE1 ALDH5A1 MAP1A LURAP1L C1orf116 DZIP1L MPP3 DTX3 S1PR3 NEDD9 SLC6A14 MFSD2A OSBPL10 SLC16A9 IFIH1 KRT17 CTXND1 ADM ADGRG6 GALNT16 OTUD1 ZNF878 GLYATL1 LRRN4 PTGDR2 IFNGR2 ENDOD1 GDF7 TFDP1 H2BC8 KIAA0319 ACVR1C CATSPERQ TPK1 C19orf84 FRY POLQ CREG1 HAP1 F2RL1 NTN4 ABHD15 NKX3-2 FOXC1 CLMN IGFBP1 FERMT3 AUNIP TFCP2L1 NCAPD3 GBA3 TM4SF1 TBC1D3C H1-5 H2BC11 CYP1A1 ENTREP1 LGSN HEY2 NYAP1 LOXL2 UGT1A1 ALDOB ZDHHC23 FBF1 CSPG5 CMPK2 SLC22A15 GINS1 NECTIN4 OGFRL1 STAMBPL1 TTC7B TIMD4 LGI3 C1orf54 ROM1 FAM167B CCDC163 GNG7 ANGPTL1 SERPINB2 ANTXR1 WNT8A CYTH4 PALLD FBN1 OTOF ACP5 EHD2 NALF2 GLS EEIG2 MYBL2 TMEM235 CPAMD8 MCM10 PLIN2 MAB21L3 ALPL GNAI2 APBA2 PHEX SH3RF3 PRAG1 TONSL ABRAXAS1 ARHGAP6 MYOM1 FAM217B RIMBP3B MPDZ FSTL1 CX3CL1 ABCA10 RIMBP3 ZNF268 SAXO2 EMX1 ODAD1 ATP10A FST ALPI LEF1 GMIP RNASEH2A LGALS1 HMGN2 PITPNM2 CCNE2 PDIA2 PMP22 C11orf86 ACE2 EDARADD BICDL2 SSTR2 IFT46 VASH2 SEMA3C FAM135A KRT18 CROT OVGP1 SYNPO SNAI3 FAM151A NFATC2 PAEP ST6GALNAC2 SPOCK2 LCNL1 SAMD14 ALDH3A1 C16orf86 AQP8 BSPRY MYBL1 ANXA3 C10orf95 PCSK9 SLCO4A1 SNN IFT57 AUTS2 H3C10 PSAPL1 B3GNT3 GINS3 ERICH5 PKHD1 CYP2B6 GPR179 BHMT UHRF1 TESMIN ARHGAP22 LHFPL6 EHBP1 FZD1 PTGR2 MFGE8 SCML2 H2BC7 SEPTIN3 TTC31 HELLS EVA1C BCL11A NBPF1 HBA1 GLIS1 DLG2 SLCO4C1 PVALEF SCARF2 ART5 SLC12A3 C19orf67 FOXJ1 CCDC141 CTSS FOXRED2 MVP MBL2 GPR19 SRMS CELSR2 H3C12 SPIN4 TCF19 CCDC78 RAB19 RAB3B CCDC116 P3H2 OTULINL FAM78A KCND1 ZNF850 BRICD5 WDR13 FANK1 RPH3AL EPOP SULT1C2 ADGRE5 HSD17B1 VIPR1 ANGPTL3 ANKRD44 C1QTNF12 MAFB TBC1D3 DISC1 TFAP2E TNF RET LAIR1 IFITM1 OSBPL5 FYN TNNT3 S100A3 APLP1 H2AC21 AGMO GMNN SYT12 FUT7 IFIT5 PGLYRP2 PTGER1 IGFBP4 RAB6B VAT1 SEMA5B STOX1 ANKRD13B DSEL FZD7 TMEM132B ARID3C PAQR9 DIPK1B ADGRD1 SSTR1 LGR5 GXYLT1 PRKD1 CD9 PLPPR1 SFRP1 STK33 SPATC1L C5AR2 KCNK13 FNDC4 BHLHA15 EYS SLC26A5 VASP PCSK1N CPED1 H2AZ2 COL21A1 GOLT1A SLC25A45 SBK1 GDAP1 CITED2 DNASE1L1 FAM43A ZNF579 VWA7 STAT4 CHRM4 SPEF2 SGK1 CCR10 CTSZ CRYBB3 H2BC13 FAM171B ZNF860 ABTB3 B4GALNT4 E2F2 IFIT3 FHL3 FAT2 HEPHL1 TP73 ERICH3 RAB42 ATP1B2 POLD3 GCM1 XPNPEP2 SERPINA11 RLBP1 PJA1 ZNF66 PIK3AP1 ANGPTL8 TOX3 CD4 S1PR4 VTN TMEM45B APLF RTN4R ARMC12 NEGR1 CENPU CYTH3 RBKS SPC25 BBOF1 CKAP2 NIBAN3 H2AC13 BARD1 TRIM73 SNPH AIFM3 SMIM24 ARHGAP40 CELSR1 H4C15 ZNF581 SLAIN1 FOLR1 PDE3A NFE2 MROH2A ARHGAP44 ZNF100 RPS6KA5 CCDC69 JPH2 RFLNB ZNF483 MOAP1 CFAP100 DNMT3L GREB1L GK CCDC86 MEI1 CCDC191 DUSP5 TTBK1 CCNF EPHB3 GOLGA7B TTYH1 LYPD6 ADAM22 CD22 AGXT2 HAS3 REEP1 ZNF620 GCNT3 MCM4 SNTA1 CABLES2 SOWAHA APOBEC3G FHDC1 IL27 FCRLB FAT4 BATF LYSMD2 AMOTL1 CAPN1 WDR7 PIMREG RGS10 TTC39A PRXL2C KLF6 TRIM15 WSB2 FGL2 UNC5CL PMAIP1 LRRC45 KLHDC7B TM4SF4 INPP5D NNMT CLIC3 VMP1 CSTF2T GCNT1 HFM1 VWA5B2 PLP2 HEYL KRT79 USH1C RBP2 CLDN3 FMNL3 KISS1 RIMS4 ALDH8A1 CIDEC FGD1 TUBB1 MUC5B FHL2 CLIP4 EMP2 MAOA GMDS EREG SKIL SYT8 STIL ZWINT SAA1 DNAJA1 BAIAP2L2 RGN CSRP2 XRCC2 CATSPER1 MOV10L1 NOTCH3 KIF7 ZNF804A ANKRD46 TSPAN7 DAB2 TMPRSS9 MICAL2 USHBP1 CDH24 TENM3 ADAMTS2 NBPF10 BPIFB6 OIP5 NKD2 NLRC4 S100A16 PRKAG2 VARS1 ANGPTL6 PAQR5 RFC2 MBNL2 LGALS7 EGR2 IGFBP7 LARGE2 IGDCC3 KCNH3 SFRP5 AKAP12 ASPDH CHRNA4 TBC1D32 ANKRD33B CADM4 OXER1 CIP2A DDX60 VAV1 WNT9A CLDN6 NCAPH CKM TMEM86A MAGEE1 DAO ADRA1D ATOH8 E2F7 LCN8 PDE6C PCDHGB3 ADI1 RASAL1 MBOAT4 GINS2 SHISA4 FBXL16 CYP46A1 ACTRT3 MATN2 ZNF385B PDGFRB TMEM236 CXCL2 H4C14 AGPAT2 METRNL PRKCE EPN3 CENPK H2AX LHB GSTM2 CDCA7 EBF4 GZMM PPM1H H2BC14 SEMA3A TSC22D3 DSCC1 LOXL1 ACOT11 PRSS8 ZNF648 GALNT7 NKX2-5 HAUS3 CPLX2 BIK SELL TMCC2 NAP1L5 RHEBL1 SLC19A3 ZNF649 IP6K3 MYT1 MUC2 ITPRIPL1 PKD1L2 KLHL42 TKT
Column: 13578_2021_641_MOESM1_ESM.xlsx-2727_DEG-Symbol

Paper: PMC8256212
